Gene lists read by software from the paper's tables and supplementary files (Rummagene). Names were converted to human gene symbols, whatever the organism studied; row order is not kept.

Genes (1584): AURKA ARL8B PDCD4 ARPC3 CAPZA2 FASLG ERBB3 MMGT1 SH3GL1 HTR7 FABP4 DFFA RASSF9 MTA1 BLOC1S6 TPR BBC3 CASC3 PIK3R3 TSN FOXC1 SMC1A CDC73 CLASP2 FABP3 TRIP6 ISYNA1 DHX30 RAC1 RABAC1 TCAP FOXL1 MAVS MAGEB2 OTUD1 UBC PHGDH YEATS4 C1QA COL1A2 BCL2 FTSJ1 ENAH TBK1 LOX SOD2 ADRM1 ATG5 NFKB1 GH1 FGB UBB AP2A2 CORO1C JCHAIN MYBPC1 RPS6 SNRPF FGG PRSS23 SNAI1 RBBP4 PSMD6 OLA1 H2AC21 MYL2 MAGOH PSMC6 PRPS1 HNMT NOS3 PPIB ACTN1 DYNLRB1 GK PSPH CXCL12 LDLR LAMA4 TPRN TTC3 SGTA CSNK2B SPTBN1 EXOC3 HDGFL2 KLHL12 RANGAP1 FBLN1 RPLP1 RPA1 SNRPA FOS TIMP2 SMAD4 TPM2 SYCE1 ENO1 EEF1A1 NFKB2 SETX ITGB5 ITGB1 CIAO1 OGN CANX PSMC1 TRAF6 QKI RAD21 SGO2 ANKRD28 KRTAP10-7 TPM3 RYR1 VPS35 CCNC PFN2 SKIL ECD PRMT1 IGLL1 SERPING1 PUF60 CALCOCO2 TIMP3 POLR1H ABCF1 SH3GL3 LRRK1 TUBG1 ATP12A GNAS LRRK2 MYH1 TERF2IP GOLGB1 SF3B3 SUPT5H STUB1 H1-2 TTLL12 UBASH3B CTTN MYO6 NUP62 OTUD4 INF2 BAD HSPB1 A2M ABI3BP MRPS23 DCUN1D1 MAGED1 GSK3B BCL2L1 RELB DDOST MYO19 CYP2C8 YES1 SLC39A14 PSME3 SMARCC1 HTT IGFBP5 TTN MCRS1 PPM1A CLU TPM1 ASH2L SPAG5 TNFRSF10D TNNI1 CEP126 C4BPA ITGB3BP FYN SART3 ABLIM1 SPEF2 ASB9 SF3A2 NOP58 MYH10 UBE2D3 MAPT CLIP4 SYNPO CLEC4M TAGLN2 TIMM13 RPL18A SNAPIN RIF1 SLC1A5 XPO1 RPL38 GMPS IKBKB ANXA2 TRAF2 ITFG1 CKB CEP72 WASF1 CEP290 WDR48 TRIM63 CBX5 MYO1C CHD8 CHEK2 MYL4 COPS5 ZNF512B SEC23A MAST2 TF ADAMTSL3 TPT1 CMBL C1R STK3 GOLT1B SSX2IP TNNC1 RPS3 FLT1 CAV1 NEFM DLD RAB35 S100A11 KEAP1 CC2D2A STK4 IFIT5 PTPRS DDIT3 FUS TERF1 NEB KLK6 GRB7 SCN5A MED26 CD44 IMPDH2 RAB2A GLMN KRT40 FAM9B KNSTRN UBQLN1 TULP3 GOT1 TRAP1 NGEF EIF3F FHL1 SHC1 GPSM3 XRCC5 GIPC1 PRDX6 BCAR3 MPP1 MTNR1A SRP72 MCCC2 CLTC SIN3A EEF1G PSEN2 CBR1 SMARCA2 CASP4 CEP104 H2BC12 SERPINA1 ESYT2 QTRT2 ITGA5 HNRNPA2B1 PSMB1 PRMT5 SMURF2 NPEPPS MOB1A MED9 MAPK14 PLG SOS1 LIMK2 FLNB UBE2L6 PODXL RPL31 POC1A ECHDC1 S100P ACAD9 USP15 GAK RAD23A KIDINS220 VDAC1 KXD1 PHB1 BCKDK UBE2I RPL14 PEX14 MYOZ1 STAT5B MAPK9 FBXO7 SLX4 PPARG PTPN11 GLRX3 ADAMTSL4 HMOX1 TSC22D1 ACTB TFAP2C PAK2 WNK1 ELOB SDF4 USP14 DAZAP2 SAT1 HMGB1 MT-CO2 USF2 GAPDH PDHX MAPK6 RAD51 SIRT3 RALA SGCG ADH1B RPP14 EIF4A3 APOC2 VARS1 SERPINC1 CEP162 NFATC1 EIF4H WBP11 VCP PIAS4 NDRG1 NAPA LRRC59 SMARCA4 LAMC3 NOP56 HLA-C PLEC UBE2V1 TSC22D4 IRS4 PSMA1 ATP2A1 NUAK1 TGFB1I1 NUCB1 PTN RPA2 SYBU TCTN3 ADD1 CDK5RAP3 TP53BP2 AQP1 SNRNP200 LZTS2 LASP1 SAR1A APOC3 PGM1 ROCK2 DDX3X UBE2N PAWR MAST1 TFAP2A PNMA2 PLEKHF2 CDKN1A GOT2 CHMP4B USP39 ARIH1 MIS12 ACD BTRC NCK1 CDK8 ATP5F1C EPS15 MYEF2 TMOD3 U2AF1 ARF6 RPL23A RDX EXOC6 PLOD1 PTPRK KRT10 AGO1 SSR4 SQSTM1 C1QBP POLR2C BRCA1 SF1 MATR3 TK1 DLST SFPQ B2M RUVBL2 CDK20 PFKL LIN54 TGM4 ING3 SEC61B SSR1 MED12 EZH2 FASN CKMT2 MCCC1 MAP3K20 HLA-A TXNDC17 NFKBIL1 TOE1 CNTROB CD2BP2 NPHP4 FOSL2 KIF2A KRT7 DAB2 MEX3C ARPC5L VHL DHX9 IFI16 WIPI2 PTGES3 PRPSAP1 ITGB3 UTP4 NBAS STAT1 CDKN2A RARA CSNK2A2 BASP1 GNAI3 MYH7 VAPA TAB1 CALR C3 MYO1E SUN2 COMMD1 GULP1 LONRF1 NEDD1 FLOT1 CHCHD3 TPM4 CDC37 CDC5L PDLIM7 POLR1B PSMB3 ATG101 H1-10 SMARCD1 PRPF19 AK1 PFKP RNF32 HSPA1A CP APLP1 CTNNA1 CTSL PAFAH1B3 TMOD1 KLK3 CEP170 CLASP1 DEFA1 RNF167 CFH LOXL2 FAF1 AIMP2 COMT PALLD PNN SNRPB2 CD59 G3BP1 RANBP1 GSTK1 FN1 UBXN1 IFIT2 EIF2AK2 ATP5F1B UFD1 ACTR1A OSBPL10 TEPSIN UBE2L3 ARRB2 CHGB MRM1 PFAS PPIG CHD3 MTPN SUMO3 SCLT1 SNX3 HADHA GLUD1 AP2B1 MYBPC2 AKTIP WWP1 SNW1 CRIP1 RPL7 FLII PRPF4 MAP3K7 ZYX PCMT1 YWHAZ UBA3 HSPE1 ARFGAP1 FKBP4 RIOK3 APOA4 JUN UPF1 CRKL IRAK1 COL8A1 HP MED31 IKBKG NUMB KPNB1 BUD13 NR2F6 DAAM1 ALDH1A1 PELO LAMTOR4 FKBPL MAPK10 MAPK8 RAP1B UCHL5 SRPK2 RAB11FIP5 TONSL RPL24 PRKACB SLC38A1 ACTA2 RPS10 RPS25 ABI1 ECPAS CAND1 STIL RCHY1 SORT1 BAG2 SH3GL2 PTK2 ATP5MG TPD52L2 RPL9 KRT31 PRSS1 CUL2 APPL1 POT1 FLNA KIF2C TXN PAF1 PTBP1 TJP2 CLTB PPP2R1A HIF1A PRKAB1 TFG TOM1 ARMC6 MRPL44 LRRC15 PRPS2 CALM1 MYL12B RCC2 NLRP1 MED15 CSRP3 RPL13A CD40 FOXS1 YWHAG PPP1CC SVIL SF3B1 GNB2 RPL35 SGK1 HDAC6 CNN1 CASK FXR2 PRDX2 RAB34 WDR1 GSTO1 CSNK1A1 EIF3A HSP90AA1 SH3GLB1 SPP1 EPS8 GANAB CDK11A GRHPR MYOM2 NME2 MRPL13 PTPRZ1 PQBP1 EIF3G DNM2 SMAD9 RPL37A ATP13A2 GABARAPL1 CAPN6 KRT1 MYO1B ZSCAN26 MYBPC3 HPX ADD3 RTCA PRG4 LMO2 GADD45G SNRNP70 SGTB WASHC3 PRKCB CBR3 MYC LLGL1 TTR MYL6B VCL AXIN1 ATP5F1A PPP1R12A RANBP9 GDI2 SAA4 EIF3B SLC25A4 OAS3 FERMT3 TFPT SLC12A2 UBE2M DOCK6 PSMD11 PAPPA IGF2R REL RTN3 BTK EEF1D PPP2CB CD9 EIF4A1 KCTD10 MYPN CEP89 CLDN12 HMGA1 MTUS2 LAMA1 LSM8 SPTA1 CTNNB1 RPTOR CSTB MAPKAPK3 ANXA7 TMEM132A OBSL1 SLC25A1 APP VIM PIH1D1 CCDC85B ACTR3 PSMC4 ITPRID2 FBN1 KNG1 TARS1 BAIAP2 CCNA1 CLEC4G HNRNPH2 FHL3 CDKN2AIP MAPRE1 LYZ STIP1 HRG PLCH1 ATG9A LRP8 STAG1 LAS1L RAB5C TMBIM4 DOCK9 SAMD1 CCDC22 EXOSC1 MTA2 HNRNPA1 CPSF3 MYH9 TRIP13 CDIPT POLA2 CDK2 SSB RPS26 DDX24 TRAPPC2 PLEKHA5 PSMD13 PDE4B MAP3K8 PBRM1 TRAF1 PIK3CA H3C1 MAPRE3 MCC RANBP2 TFIP11 ATXN7 ARX MTREX GIT2 TOMM20 TNFRSF1A KRT6A GRB2 HNRNPF RPL15 USE1 CEP70 IQCB1 ECSIT F2 RRAS RANBP3 RPAP3 CLNS1A PGK1 WWC1 CRP CLPP CPSF6 GABARAPL2 ATP6AP2 PRKCSH PXN THRAP3 IGBP1 STX4 COXFA4 PRDX4 WRAP73 MAOA PSMD2 CSNK1E UNC119 COL2A1 CPM HLA-B MED29 NCOR2 TRIP10 PINX1 MB21D2 FGFR2 MVP PHPT1 HNRNPDL DYNLL1 ITGA6 CORO1B PDLIM3 FAF2 TLN1 PSMA6 PIN4 MRM3 TNXB KRT72 CEP63 CA4 ANLN ELOC EIF4E PRKDC ZNF16 BLVRB PTEN KIF11 ST13 CHMP2B AOC3 HAP1 HSPG2 TCF4 RNPS1 STOM AGO3 LSM3 ITGA2 HMGB2 EIF2S1 COIL AGO4 HDGF VCAM1 MED16 SNU13 SERPINA5 CAMKK2 SEC16A TYK2 CD81 HSP90B1 VWF ERG MT-ATP6 ARRB1 MED4 LBP AMBP KANK2 DUX4 SEC31A GEM PCNT PDPK1 RAB10 RBPJ DHX15 POMP TUFM EIF3D B9D2 BAX GTSE1 GTF2I SIRT1 CYP2E1 ASF1B APOA1 COL4A1 CACYBP GART RPL6 CAB39L EPB41L3 LPA MACF1 RBPMS PI4KA PRKCD CDK1 COPS6 TIA1 IQGAP1 SERPINH1 MAP3K1 CREB5 PDLIM4 NLRP3 UBA1 ALDOA LRCH4 PHLDA3 YWHAQ CBL EIF4G1 SLIRP FGF2 TRIM27 PDIA4 COCH PHLDB2 DDX41 PRKCI IFIT3 HDAC11 MRPL50 ITGAM SPTBN2 POLR2A RBM5 SERTAD3 MYO18A SMARCE1 MDM2 RPN1 HMGXB4 MRPL40 DDA1 GDI1 LIN7C PAICS PROS1 COL11A2 RPS3A ITGA4 EIF4A2 ARPC1B BRF2 TUBB1 MAP1LC3A SERPINA3 TP53 ESR1 SMN1 TNS3 RASSF10 SPARC CREB3 TRMT112 LAMTOR5 TUBA4A NEDD8 HIPK4 TBC1D31 NUDC SYNM P3H1 CBY2 TINF2 CDC23 RAB8A LRP12 SLPI EPS15L1 OFD1 EMC2 CFTR EIF3K ARL15 NES PRKAA2 MICALL2 MAP3K14 HNRNPU TES PPP2CA FBXW7 DDAH2 APOE OGDH FASTKD3 MAD1L1 IGSF21 BANP NOS1AP AIM2 TUBA1C NFKBIE POLR1C MAPRE2 ATP6V1A PCM1 MCM7 PRKAR2A RNF11 KRT14 MTNR1B RPL36 SYNCRIP FGFR1 NPHP1 TJP1 UBR5 PPM1B TWF1 ARHGEF10 CKM CYBRD1 DNAJB11 DYSF EIF3I SMC3 EIF4G2 P4HB SERTAD1 PSMC5 XRCC6 MAPK8IP2 MYB CHMP4C TRIM54 H4C1 PDIA6 PTPRO TFRC TOR1AIP1 EIF2S3 ORM2 MCM3 CAPZB MME RPL12 INPP5K PSMB7 PAK5 VPS28 AKT2 LIN37 PICALM EFEMP2 EPB41 DBN1 KIFAP3 AHNAK SETDB1 UIMC1 VPS26A ITIH4 CBX1 NFKBIA RAD52 TXNIP MED17 EIF1B APOH DOCK4 PDGFRA FBXO33 HFE HUWE1 SNCAIP ARL1 IFIT1 CBX8 CFB NFKBIB KAT5 GP1BA PCNA GFPT1 RAB7A USP1 CCDC88A DNAJB1 EIF6 FLOT2 APOA2 PFDN1 MAP4 PPP1CB HPRT1 TAB2 HSPA5 IARS2 SMAD2 EXOSC4 SERPINE1 TKT SPART IFT54 HDAC1 EIF4G3 MYO5C ACAT1 FSCN1 HIPK1 MCM6 SLC35F6 PCBD1 NR3C1 DVL2 CUTA CUL1 RAI14 DPYSL4 ERLIN2 MRPL58 HNRNPD MPG HNRNPAB PCF11 LCP1 STON2 MLF2 SAXO1 PRSS3 TP63 KCTD3 CDK2AP1 HSPD1 BCLAF1 DMWD RPS6KA5 NUCLEOLIN PKM SH3BP4 PCDH1 SERPIND1 SORBS2 PAFAH1B2 PYHIN1 CDK19 MIF PPIA RAB5IF SNCA PSMD1 NR4A1 HSPA4 ELN RPSA PLEKHO1 AHSG KRT9 PSTPIP1 CYCS DCTN1 FIS1 CLINT1 CTR9 TNNT1 PLSCR1 AGO2 PNO1 ESR2 NUDT21 MSN CNOT1 KPNA3 NDUFA2 RAB6A AKT1 DYNC1H1 DSP OPTN NSFL1C HBA1 RPS6KA1 EXOSC5 GLB1 MYL3 URI1 GCDH AARSD1 PARD3 SREBF2 CPAP RAB11B SNIP1 NAP1L1 LYN BMP2K MDFI PDHA1 VPS37B PLCG1 CD247 PYGM TUBB4B NUDCD3 ZMYM2 PDHB DNAAF9 PARP2 CHMP7 SPECC1 PTPN1 MLH1 PASK RPL21 HDAC8 ESYT1 SERBP1 AAK1 LRRC8E STAU1 NAA15 ENO3 SPTAN1 KRT16 FBXO11 USF1 DIXDC1 PDCD5 C1QB STMN1 EED COL6A3 PTPRC USP25 LRPPRC NIPSNAP2 SIRT4 WBP4 VSIR CHD7 TUBB2A CDC42 PRIM2 PNISR DOCK7 RPS21 ILK APOC1 PRKAB2 ZNF622 IGL LYAR FOXR1 KRT18 CRTAC1 PIGS TCTN2 WASL SRPK1 UBQLN4 MCAM FOXJ3 CFAP97 PABPC1 S100A10 MYO5A GOLGA2 CDK4 LIMA1 EP300 LMTK1 GET4 PPP3R1 HOOK2 DST PDIA3 ALB PTP4A3 MAPK3 ECHS1 USPL1 HBG1 AHCY RIPK2 SEC13 YWHAH SAV1 SRC CFL2 ACTN2 GSN CLTA GPD1 F10 ITGB2 ARAF AFAP1 HMGN2 SMU1 RPL10 BCAP31 MAP1LC3B UQCRQ PGD DLAT STRN SGCD S100A8 RPLP0 TM9SF4 SAFB2 SIPA1 PLK1 CDH1 SND1 CEACAM1 ZC3HC1 EIF5 PPP1CA CKAP5 H2AX EGFR SPTB COL1A1 IMMT RBBP6 IFRD2 E2F3 ARHGAP21 ORM1 GABARAP UBE2D1 LTF NUP155 YWHAB ACO1 MYOZ2 DAXX DNAJB6 MLF1 DBI SET LMNB1 TIAM1 KRTAP4-12 TADA3 PSMD4 CTSD ARPC4 UBE2O CASP8 STAT5A CEP19 PRPH FLNC PIK3R1 TNFSF11 DYNC1I1 NOS2 MYL6 BAG6 APCS AGTPBP1 RELA ELAVL1 DDX56 SMARCA5 HSPA9 UBE2E3 STAT3 PNMA1 MISP DEAF1 FXR1 RAD23B EIF3H ATF2 CCHCR1 COBL SMARCC2 ZDHHC17 TFE3 C1orf216 IKBKE RCC1 AP2A1 POLR2G AMOT ITGAV LIMS1 CAPZA1 EPN1 DCC KRTAP10-8 KRTAP26-1 ABL1 CRK MYOT UBXN2A APC MYH2 RIPK3 ILF3 LZIC PRDX3 MYH11 TMX4 HAGH DNAJA2 ITIH1 EFTUD2 FARSB RPL28 TBC1D17 MED19 NSG2 ATXN2 TGM2 PLEKHG3 PA2G4 KIF5C MAGEA6 SRP14 LUZP1 FANCL RPGRIP1L TUBB3 SF3A3 TMEM216 TNIK RPL29 COPS7A ANXA1 NCBP1 ACTN4 TCTN1 CLIC1 MED10 EZR RRAGA PSMB5 PDE4DIP RPS9 HSPA4L MYL11 SNRPA1 MAPK13 DISC1 ACTR2 SUMO1 TNFRSF1B ATF7IP GTPBP4 TIGD6 TARDBP EIF2S2 TOP1 COPS3 TNFRSF14 MAP3K3 AP2M1 SLC33A1 WDR20 STOML2 HES1 FTH1 TELO2 YBX1 DAD1 MNDA C6 CXCL14 CKMT1A F12 GCC2 ATP6V1B2 CORO2A OTUB1 NPM1 CALU ITGB4 SMAD3 AMBRA1 GNAI2 TLN2 TIMP1 MKS1 GATA3 RBBP7 TOMM40 SLC25A13 POC5 TMEM17 KRT5 PSMA7 LARP1 KASH5 APOL1 PEBP1 CSNK2A1 AKAP12 SCAF1 OR8D2 NHP2 H1-5 GPRASP2 HACD2 ATG2A NEXN AIFM1 GRN HSP90AB1 FGA CFL1 ADRA1B GEMIN5 MAPK1 S100A9 G6PD PCBP1 EXOSC10 PCOLCE TRIM33 NIPBL SMCHD1 LRCH3 PPID BAZ1B FMR1 EIF5B CAPN3 LGALS1 PIK3C2A DIAPH1 CEP43 RBX1 RUVBL1 COL6A2 MPZ MAPK15 ARHGAP11A KIAA1549 SNRPB ERBB2 SNRPD1 PIN1 YWHAE NIPSNAP1 TGOLN2 PRR5 GAR1 EEF1B2 PTBP3 APOB MPRIP UBXN7 NAMPT RBM10 PSMB2 SLX1A TSC1 UBL4A PNP PSEN1 PPP2R2B ACTG1
Column: 13018_2023_4346_MOESM5_ESM.xls-Sheet1-Table_S5_The_nodes_in_the_PPI_network_of_differentially_expressed_proteins
Caption: a complex network containing 381 nodes and 1121 edges (Fig. 2 and Additional file **5**)  Additional file 5. Table S5. The nodes in the PPI network of differentially expressed proteins

Paper: PMC10636927
